Paper: PMC10089996
Source: Rummagene, which extracts columns of genes from supplementary tables. Genes are given as human symbols even where the study used another organism, and not in the table's order.

Column: 11250_2023_3557_MOESM1_ESM.xlsx-Supplementary_table_1-Symbol; 11250_2023_Article_3557.nxml--Unnamed_0; 11250_2023_Article_3557.pdf-7-Gene3
Caption: In annotated genes (Table 5), exonic sequence variation in CR (334 variants; Supporting Table **S1**)  Supplementary Table S1 (XLSX 28.6 KB)
Genes (27): ACACA ACTN1 ADIPOQ AHR CAPNS1 CAST CYP2E1 FADS2 FASN FTO FUT1 KIT LEP LEPR MC1R MC4R MTTP NR6A1 PCK1 PHKG1 PLIN1 PLIN2 PPARD PPARGC1A PRKAG3 SCD TAS2R39

Column: 11250_2023_Article_3557.nxml--Gene
Caption: In annotated genes (Table **5**)  Number of identified exonic variants in the investigated genes by breed 1 and predicted impact 2Gene3HACACAACTN1ADIPOQAHRCAPNS1CASTCYP2E1FADS2FASNFTOFUT1KITLEPLEPRMC1RMC4RMTTPNR6A1PCK1PHKG1PLIN1PLIN2PPARDPPARGC1APRKAG3SCDTAS2R39Total
Genes (22): ACACA CAPNS1 CAST CTSK CYB5A CYP2E1 FADS2 FASN FTO LEP LEPR MC4R MSTN MTTP PCK1 PHKG1 PLIN1 PLIN2 PPARGC1A PRKAG3 RYR1 SCD

Column: 11250_2023_Article_3557.pdf-1-Gene
Genes (12): ACTN1 ADIPOQ AHR FUT1 GBP1 HSPA1A KIT MC1R MUC4 NR6A1 PPARD TAS2R39
